Gene lists read by software from the paper's tables and supplementary files (Rummagene). Names were converted to human gene symbols, whatever the organism studied; row order is not kept.

Genes (875): AAMDC ABCB7 ABCC9 ABCD2 ABCD3 ABCE1 ABCF2 ACAA1 ACACA ACACB ACAD8 ACAD9 ACADL ACADM ACADS ACAT1 ACE ACLY ACOD1 ACOT2 ACOT9 ACOX1 ACSL1 ACTA1 ACTB ACTC1 ACTG1 ACTN1 ACTN2 ACTN3 ACTN4 ACY1 ACYP1 ACYP2 ADH1A ADH5 ADK ADPRH AGO2 AHCY AHSA1 AHSG AIFM1 AIMP1 AIMP2 ALDH2 ALDOA ALDOB ALG3 ALPK3 ALYREF AMPD1 ANK1 ANK3 ANXA1 ANXA11 ANXA2 ANXA3 ANXA4 ANXA5 ANXA6 ANXA7 AOC3 AP1B1 AP2B1 APEH APMAP APOA1 APOA2 APOA4 APOC3 APOH APOO AQP1 ARF1 ARF5 ARFGEF1 ARL3 ARL6IP5 ARL8B ARMC1 ARPC2 AS3MT ASB13 ASB2 ASPH ASPN ATAD1 ATOX1 ATP5F1E ATP5ME ATP5MG ATP5PD ATP5PF ATP5PO BAG3 BAG6 BANF1 BCAM BCAP29 BCAP31 BCAT2 BDH1 BIN1 BLMH BLVRB BOLA1 BPHL BPNT1 BTAF1 BTF3 BZW2 C1QBP C6orf58 CAB39 CALM3 CALR CALU CAND1 CAND2 CAP1 CAP2 CAPG CAPZB CARM1 CASQ1 CASQ2 CAV1 CAV3 CBR1 CBR4 CBX3 CCN6 CCT6A CD151 CD34 CD36 CD46 CD81 CDC37 CDC42 CDNF CDS2 CDV3 CENPU CFTR CHCHD4 CILP2 CISD1 CISD2 CKAP4 CLCN1 CLIC1 CLIC5 CLIP1 CLPP CLU CLYBL CMBL CMC1 CMC2 CMYA5 CNBP CNDP2 CNN1 CNPY2 COBL COMT COPA COPB2 COPS4 COPS5 COPS6 COPS7A COPS8 COQ3 COQ5 COQ6 COQ7 COQ8A COQ9 CORO6 COX17 COX5A COX5B COX6C CPT1B CPT2 CRIP1 CRIP2 CRK CRYAB CRYM CSDE1 CSE1L CSN2 CSN3 CSNK2B CSRP1 CSRP3 CUL3 CUL5 CUTA CUTC CYB5A CYCS CYRIB CZIB DAD1 DAG1 DCAF6 DCN DCPH1 DCTN1 DCTN2 DCUN1D2 DDAH2 DDB1 DDOST DDX1 DDX3Y DDX5 DDX6 DECR1 DENR DERL1 DFFA DHDH DHRS4 DHRS7 DHX9 DLD DMD DNM1L DNM2 DNPEP DPEP1 DPP3 DSG4 DTNA DUS3L DYSF ECH1 ECI1 ECI2 ECPAS EDF1 EEF1A1 EEF1B2 EEF1D EEF1G EEF2 EHD1 EHD2 EHD4 EIF1 EIF3A EIF3C EIF3D EIF3E EIF3F EIF3G EIF3L EIF3M ELAVL1 ELOB ELOC EMC1 EMC2 ENSA EPDR1 EPM2A ERP44 ERVMER34-1 ESYT1 ETFA ETFB ETHE1 F13A1 FABP1 FABP4 FABP5 FAHD1 FAS FBLN5 FBN1 FBXO40 FDPS FHL1 FHL3 FHOD1 FIS1 FITM1 FKBP3 FLNA FLNB FLNC FMO1 FMOD FN1 FN3K FNTA FRAT2 FSD2 FUS FXN FXR1 FXYD1 G3BP1 G3BP2 GAMT GANAB GCDH GCN1 GCSH GET3 GFM1 GLOD4 GLRX3 GLRX5 GMFB GMPR GNAI2 GNAQ GNAS GNMT GPC1 GPD1L GPD2 GPHN GPX1 GPX3 GPX4 GRB2 GRHPR GSK3A GSK3B GSTA3 GSTA4 GSTK1 GSTM1 GSTM2 GSTM5 GSTO1 GSTP1 GSTT1 GSTZ1 GYS1 H1-0 H2AX H2AZ2 HACD1 HADHA HADHB HAGH HARS1 HBS1L HCCS HDDC3 HDGF HDHD2 HDHD5 HEBP1 HHATL HIBCH HINT1 HINT2 HINT3 HK2 HMGB1 HMGCL HMOX2 HNRNPD HNRNPF HNRNPK HNRNPL HNRNPM HNRNPU HOOK3 HSD17B10 HSDL2 HSPA9 HSPB1 HSPB2 HSPB3 HSPB6 HSPB7 HSPB8 HUWE1 IDE IDH3A IGBP1 ILK IMPA1 INMT IPO5 IPO7 IST1 ITIH1 ITPA IVD JPH1 JPH2 KERA KHK KIF5B KNG1 KPNB1 KTN1 LACTB LAMA2 LAMA4 LAMB1 LAMB2 LAMC1 LAMP1 LASP1 LDB3 LDHA LDHB LETM1 LMAN1 LMCD1 LMNA LMNB1 LMNB2 LPP LRIG1 LSM7 LUM LY6S LZIC MANF MAP2 MAP4 MAPK1 MAPT MAT2B MATR3 MAVS MBNL1 MBP MCAT MCCC1 MCCC2 MCEE MCTS1 MCU MECR MEMO1 MFAP4 MFAP5 MGLL MGST1 MGST3 MICOS13 MIF MLEC MLF1 MLIP MMGT1 MOB4 MPC1 MPC2 MPI MRC1 MRI1 MSH2 MSRA MSRB3 MT-ATP6 MT-ATP8 MT-CO1 MT-CO2 MT-CO3 MTAP MTARC2 MTCH2 MTDH MTFP1 MTPN MTUS2 MTX1 MTX2 MVP MYADM MYBPH MYG1 MYH1 MYH11 MYH3 MYH4 MYH7 MYH8 MYH9 MYL1 MYL3 MYL4 MYL6 MYL6B MYLK MYLK2 MYO1C MYOC MYOM1 MYOM3 MYORG MYOZ1 MYOZ2 MYOZ3 MYPN NAA25 NAMPT NCEH1 NCKAP1 NCLN NDRG1 NDRG2 NEDD4 NEDD8 NEFH NEFL NEFM NEK7 NEK9 NENF NEXN NFS1 NGLY1 NID1 NID2 NIT1 NIT2 NME1 NOL3 NOMO1 NONO NPLOC4 NPM1 NQO2 NRAP NUCB1 NUTF2 OAT OBSCN OLA1 OPA1 OPLAH OSBP OSTC OTUB1 OXSM OXSR1 P4HB PA2G4 PABPC1 PADI2 PAFAH1B1 PALLD PAM16 PANK4 PARK7 PARVB PCBP1 PCBP2 PCCA PCCB PDCD5 PDCD6 PDIA3 PDIA4 PDIA6 PDK1 PDK2 PDK4 PDP1 PDPR PDXK PEA15 PEBP1 PEF1 PEPD PERM1 PEX19 PFDN2 PFDN5 PGAM1 PGAM2 PGK1 PGM1 PGP PGS1 PHB1 PHB2 PHKG1 PHPT1 PIGS PIN1 PIN4 PLCD4 PLEC PLIN1 PLIN3 PLIN4 PLP2 PMCH PMPCB PON2 PON3 POSTN PPIA PPIB PPIC PPID PPIF PPM1B PPME1 PPP1CA PPP1CB PPP1R12B PPP1R2 PPP2R1A PPP5C PRDX1 PRDX2 PRDX3 PRDX4 PRDX5 PRDX6 PREB PRELP PREP PRG4 PRPF19 PRR33 PRRC1 PSMD1 PSMD2 PSMD3 PSMD4 PSMD6 PSMD7 PSMD8 PSMD9 PSME1 PSME2 PSMF1 PTBP1 PTCD3 PTER PTGES2 PTGR2 PTH2 PTMA PTMS PTPA PURA PURB PYGB PYGM PYURF PZP QDPR RAB10 RAB14 RAB18 RAB1A RAB1B RAB21 RAB2A RAB5B RAB6A RAB7A RAC1 RACK1 RAN RAP1B RBBP7 RBM3 RCN2 REEP5 RGS11 RHOA RIDA ROCK2 ROMO1 RPIA RPL14 RPN1 RPN2 RRAS RRBP1 RSU1 RTCB RTN2 RTN3 RTN4 RTRAF RYR1 S100B SAMM50 SAR1A SAR1B SBK2 SBSN SCN1B SCN2A SCN4A SCP2 SCRN2 SCRN3 SDF2 SDHA SDHB SEC13 SELENOT SEPHS2 SEPTIN7 SERPINF1 SERPINF2 SET SETD7 SFPQ SFXN3 SGCA SGCB SGCD SGCG SGTA SKP1 SLC25A6 SLC44A2 SLIRP SLMAP SMDT1 SMG7 SMOX SMPX SMTN SMYD1 SMYD2 SND1 SNTA1 SNX2 SPAG1 SPEG SPRY4 SPTBN1 SQOR SRSF1 SRSF2 SSBP1 STAC3 STBD1 STIM1 STIP1 STRAP STRN3 STT3B SUMO2 SUN2 SUOX SURF4 SVIL SYK SYNC SYNPO SYPL1 SYPL2 SZRD1 TACO1 TAF1 TAPT1 TBCA TECR TFAM TGM2 THBS4 THOP1 THRB THRSP TIGAR TIMM13 TIMM44 TIMM50 TIMM9 TIPRL TKT TLN1 TLN2 TMCO1 TMED2 TMED5 TMED9 TMOD1 TMOD2 TMOD4 TMX1 TMX3 TNNC1 TNNC2 TNNI1 TNNI2 TNNT1 TNNT3 TOM1 TOMM22 TOMM40 TPD52L2 TPM1 TPM3 TPM4 TPP1 TPP2 TPPP TPPP3 TPT1 TRAP1 TRAPPC14 TRDN TRIP10 TSFM TUFM TWF2 TXLNB TXNL1 TXNRD1 TXNRD2 TYRP1 U2AF1 UBA1 UBA3 UBAC1 UBE2B UBE2I UBE2K UBE2M UBE2N UBR4 UBXN1 UCHL1 UCHL3 UCP3 UFM1 UQCC2 UQCR10 UQCR11 UQCRB UQCRC1 UQCRC2 UQCRH UQCRQ USO1 USP9X VAMP3 VAPA VAPB VAT1 VBP1 VDAC1 VDAC2 VDAC3 VMP1 VPS25 VPS29 VPS35 VWA8 WDR1 WFS1 WIPI1 XIRP1 XIRP2 XPO1 YKT6 ZMPSTE24
Column: mmc4.xlsx-AJ-WA_vs_AJ-CA_GASTRO-ENTRY_NAME_UNIPROT
Caption: Multimedia component 4

Genes (879): AAMDC ABCB7 ABCC9 ABCD2 ABCD3 ABCE1 ABCF2 ACAA1 ACACA ACACB ACAD8 ACAD9 ACADL ACADM ACADS ACAT1 ACE ACLY ACOD1 ACOT2 ACOT9 ACSL1 ACSL3 ACTA1 ACTB ACTC1 ACTG1 ACTN1 ACTN2 ACTN3 ACTN4 ACY1 ACYP1 ACYP2 ADH1A ADH5 ADK ADPRH AGO2 AHCY AHSA1 AHSG AIFM1 AIMP1 AIMP2 AKAP1 ALDH2 ALDOA ALDOB ALG3 ALPK3 ALYREF AMPD1 ANK1 ANK3 ANXA1 ANXA11 ANXA2 ANXA3 ANXA4 ANXA5 ANXA6 ANXA7 AOC3 AP1B1 AP2B1 APEH APMAP APOA1 APOA2 APOA4 APOC3 APOH APOO AQP1 ARF1 ARF5 ARFGEF1 ARL3 ARL6IP5 ARL8B ARMC1 ARPC2 AS3MT ASB13 ASB2 ASPH ASPN ATAD1 ATOX1 ATP5F1E ATP5ME ATP5MG ATP5PD ATP5PF ATP5PO BAG3 BAG6 BANF1 BCAM BCAP29 BCAP31 BCAT2 BDH1 BIN1 BLMH BLVRB BOLA1 BOLA2 BPHL BPNT1 BTAF1 BTF3 BZW2 C1QBP C6orf58 CAB39 CALM3 CALR CALU CAND1 CAND2 CAP1 CAP2 CAPG CAPZB CARM1 CASQ1 CASQ2 CAV1 CAV3 CBR1 CBX3 CCN6 CCT6A CD151 CD34 CD36 CD46 CD81 CD99 CDC37 CDC42 CDNF CDS2 CDV3 CENPU CFTR CHCHD4 CILP2 CISD1 CISD2 CKAP4 CLCN1 CLIC1 CLIC5 CLIP1 CLPP CLU CLYBL CMBL CMC1 CMC2 CMYA5 CNBP CNDP2 CNN1 CNPY2 COBL COMT COPA COPB2 COPS4 COPS5 COPS6 COPS7A COPS8 COQ3 COQ5 COQ6 COQ7 COQ8A COQ9 CORO6 COX17 COX5A COX5B COX6C CPT1B CPT2 CRIP1 CRIP2 CRK CRYAB CSDE1 CSE1L CSN2 CSN3 CSNK2B CSRP1 CSRP3 CUL3 CUL5 CUTA CUTC CYB5A CYB5B CYCS CYRIB CZIB DAD1 DAG1 DCAF6 DCN DCPH1 DCTN1 DCTN2 DCUN1D2 DDAH2 DDB1 DDOST DDX1 DDX3Y DDX5 DDX6 DECR1 DENR DERL1 DFFA DHDH DHRS4 DHRS7 DHX9 DLD DMD DNM1L DNM2 DNPEP DPEP1 DPP3 DSG4 DTNA DUS3L DYSF ECH1 ECI1 ECI2 ECPAS EDF1 EEF1A1 EEF1B2 EEF1D EEF1G EEF2 EHD1 EHD2 EHD4 EIF1 EIF3A EIF3C EIF3D EIF3E EIF3F EIF3G EIF3H EIF3L EIF3M ELAVL1 ELOB ELOC EMC1 EMC2 EMC3 ENSA EPDR1 EPM2A ERP44 ERVMER34-1 ESYT1 ETFA ETFB ETHE1 F13A1 FABP1 FABP4 FABP5 FAHD1 FAS FBLN5 FBN1 FBXO40 FDPS FHL1 FHL3 FHOD1 FIS1 FITM1 FKBP3 FLNA FLNB FLNC FMO1 FMOD FN1 FN3K FNTA FRAT2 FSD2 FUS FXN FXR1 FXYD1 G3BP1 G3BP2 GAMT GANAB GCDH GCN1 GCSH GET3 GFM1 GLOD4 GLRX3 GLRX5 GMFB GMPR GNAI2 GNAQ GNAS GPC1 GPD1L GPD2 GPHN GPX1 GPX3 GPX4 GRB2 GRHPR GSK3A GSK3B GSTA3 GSTA4 GSTK1 GSTM1 GSTM2 GSTM5 GSTO1 GSTP1 GSTT1 GSTZ1 GYS1 H1-0 H2AX H2AZ2 HACD1 HADHA HADHB HAGH HARS1 HBS1L HCCS HDDC3 HDGF HDHD2 HDHD5 HEBP1 HHATL HIBCH HINT1 HINT2 HINT3 HK2 HMGB1 HMGCL HMOX2 HNRNPD HNRNPK HNRNPL HNRNPM HNRNPU HOOK3 HSD17B10 HSDL2 HSPA9 HSPB1 HSPB2 HSPB3 HSPB6 HSPB7 HSPB8 HUWE1 IDE IDH3A IGBP1 ILK IMPA1 INMT IPO5 IPO7 IST1 ITIH1 ITPA IVD JPH1 JPH2 KERA KHK KIF5B KNG1 KPNB1 KTN1 LACTB LAMA2 LAMA4 LAMB1 LAMB2 LAMC1 LAMP1 LASP1 LDB3 LDHA LDHB LETM1 LMAN1 LMCD1 LMNA LMNB1 LMNB2 LPP LRIG1 LSM7 LUM LY6S LZIC MANF MAP2 MAP4 MAPK1 MAPT MAT2B MATR3 MAVS MBNL1 MBP MCAT MCCC1 MCCC2 MCEE MCTS1 MCU MECR MEMO1 MFAP4 MFAP5 MGLL MGST1 MGST3 MICOS13 MIF MLEC MLF1 MLIP MMGT1 MOB4 MPC1 MPC2 MPI MRC1 MRI1 MSH2 MSRA MSRB3 MT-ATP6 MT-ATP8 MT-CO1 MT-CO2 MT-CO3 MTAP MTARC2 MTCH2 MTDH MTFP1 MTPN MTUS2 MTX1 MTX2 MVP MYADM MYBPH MYG1 MYH1 MYH11 MYH3 MYH4 MYH7 MYH8 MYH9 MYL1 MYL3 MYL4 MYL6 MYL6B MYLK MYLK2 MYO1C MYOC MYOM1 MYOM3 MYORG MYOZ1 MYOZ2 MYOZ3 MYPN NAA25 NAMPT NCEH1 NCKAP1 NCLN NDRG1 NDRG2 NEDD4 NEDD8 NEFL NEFM NEK7 NEK9 NENF NEXN NFS1 NGLY1 NID1 NID2 NIT1 NIT2 NME1 NOL3 NOMO1 NONO NPLOC4 NPM1 NQO2 NRAP NUCB1 NUTF2 OAT OBSCN OLA1 OPA1 OPLAH OSBP OSTC OTUB1 OXSM OXSR1 P4HB PA2G4 PABPC1 PADI2 PAFAH1B1 PALLD PAM16 PANK4 PARK7 PARVB PCBP1 PCBP2 PCCA PCCB PDCD5 PDCD6 PDIA3 PDIA4 PDIA6 PDK1 PDK2 PDK4 PDP1 PDPR PDXK PEA15 PEBP1 PEF1 PELO PEPD PERM1 PEX19 PFDN2 PFDN5 PGAM1 PGAM2 PGK1 PGM1 PGP PGS1 PHB1 PHB2 PHKG1 PHPT1 PIGS PIN1 PIN4 PLCD4 PLEC PLIN1 PLIN3 PLIN4 PLP2 PLPP7 PMCH PMPCB PON2 PON3 POSTN PPIA PPIB PPIC PPID PPIF PPM1B PPME1 PPP1CA PPP1CB PPP1R12B PPP1R2 PPP2R1A PPP5C PRDX1 PRDX2 PRDX3 PRDX4 PRDX5 PRDX6 PREB PRELP PREP PRG4 PRPF19 PRR33 PRRC1 PSMD1 PSMD2 PSMD3 PSMD4 PSMD6 PSMD7 PSMD8 PSMD9 PSME1 PSME2 PSMF1 PTBP1 PTCD3 PTER PTGES2 PTGR2 PTH2 PTMA PTMS PTPA PURA PURB PYGB PYGM PYURF PZP QDPR RAB10 RAB14 RAB18 RAB1A RAB1B RAB21 RAB2A RAB5B RAB6A RAB7A RAC1 RACK1 RAN RAP1B RBBP7 RBM3 RCN2 REEP5 RGS11 RHOA RIDA ROCK2 ROMO1 RPIA RPL14 RPN1 RPN2 RRAS RRBP1 RSU1 RTCB RTN2 RTN3 RTN4 RTRAF RYR1 S100B SAMM50 SAR1A SAR1B SBK2 SCN1B SCN2A SCN4A SCP2 SCRN2 SCRN3 SDF2 SDHA SDHB SEC13 SELENOT SEPHS2 SEPTIN7 SERPINF1 SERPINF2 SET SETD7 SFPQ SFXN3 SGCA SGCB SGCD SGCG SGTA SKP1 SLC25A6 SLC44A2 SLIRP SLMAP SMDT1 SMG7 SMOX SMPX SMTN SMYD1 SMYD2 SND1 SNTA1 SNX2 SPAG1 SPEG SPRY4 SPTBN1 SQOR SRSF1 SRSF2 SSBP1 STAC3 STBD1 STIM1 STIP1 STRAP STRN3 STT3B SUMO2 SUN2 SUOX SURF4 SVIL SYK SYNC SYNPO SYPL1 SYPL2 SZRD1 TACO1 TAF1 TAPT1 TBCA TECR TFAM TGM2 THBS4 THOP1 THRB THRSP TIGAR TIMM13 TIMM44 TIMM50 TIMM9 TIPRL TKT TLN1 TLN2 TMCO1 TMED2 TMED5 TMED9 TMOD1 TMOD2 TMOD4 TMX1 TMX3 TNNC1 TNNC2 TNNI1 TNNI2 TNNT1 TNNT3 TOM1 TOMM22 TOMM40 TPD52L2 TPM1 TPM3 TPM4 TPP1 TPP2 TPPP TPPP3 TPT1 TRAP1 TRAPPC14 TRDN TRIP10 TSFM TUFM TWF2 TXLNB TXNL1 TXNRD1 TXNRD2 TYRP1 U2AF1 UBA1 UBA3 UBAC1 UBAP2 UBE2B UBE2I UBE2K UBE2M UBE2N UBR4 UBXN1 UCHL1 UCHL3 UCP3 UFD1 UFM1 UQCC2 UQCR10 UQCR11 UQCRB UQCRC1 UQCRC2 UQCRH UQCRQ USO1 USP9X VAMP3 VAPA VAPB VAT1 VBP1 VDAC1 VDAC2 VDAC3 VMP1 VPS25 VPS29 VPS35 VWA8 WDR1 WFS1 WIPI1 XIRP1 XIRP2 XPO1 YKT6 ZMPSTE24
Column: mmc4.xlsx-AJ-WA_vs_B6-WA_GASTRO-ENTRY_NAME_UNIPROT
Caption: Multimedia component 4

Genes (873): AAMDC ABCB7 ABCC9 ABCD2 ABCE1 ABCF2 ACAA1 ACACA ACACB ACAD8 ACAD9 ACADL ACADM ACADS ACAT1 ACE ACLY ACOT2 ACOT9 ACSL1 ACSL3 ACTA1 ACTB ACTC1 ACTG1 ACTN1 ACTN2 ACTN3 ACTN4 ACY1 ACYP1 ACYP2 ADH1A ADH5 ADK ADPRH AGO2 AHCY AHSA1 AHSG AIFM1 AIMP1 AIMP2 AKAP1 ALDH2 ALDOA ALG3 ALPK3 ALYREF AMPD1 ANK1 ANK3 ANXA1 ANXA11 ANXA2 ANXA3 ANXA4 ANXA5 ANXA6 ANXA7 AOC3 AP1B1 AP2B1 APEH APMAP APOA1 APOA2 APOA4 APOC3 APOH APOO AQP1 ARF1 ARF5 ARFGEF1 ARL3 ARL6IP5 ARL8B ARMC1 ARPC2 AS3MT ASB13 ASB2 ASPH ASPN ATAD1 ATOX1 ATP5F1E ATP5ME ATP5MG ATP5PD ATP5PF ATP5PO BAG3 BAG6 BANF1 BCAM BCAP29 BCAP31 BCAT2 BDH1 BIN1 BLMH BLVRB BOLA1 BOLA2 BPHL BPNT1 BTAF1 BTF3 BZW2 C1QBP C6orf58 CAB39 CALM3 CALR CALU CAND1 CAND2 CAP1 CAP2 CAPG CAPZB CARM1 CASQ1 CASQ2 CAV1 CAV3 CBR1 CBX3 CCN6 CCT6A CD151 CD34 CD36 CD46 CD81 CD99 CDC37 CDC42 CDNF CDS2 CDV3 CENPU CFTR CHCHD4 CILP2 CISD1 CISD2 CKAP4 CLCN1 CLIC1 CLIC5 CLIP1 CLPP CLU CLYBL CMBL CMC1 CMC2 CMYA5 CNBP CNDP2 CNN1 CNPY2 COBL COMT COPA COPB2 COPS4 COPS5 COPS6 COPS7A COPS8 COQ3 COQ5 COQ6 COQ7 COQ8A COQ9 CORO6 COX17 COX5A COX5B COX6C CPT1B CPT2 CRIP1 CRIP2 CRK CRYAB CSDE1 CSE1L CSN2 CSN3 CSNK2B CSRP1 CSRP3 CUL3 CUL5 CUTA CUTC CYB5A CYB5B CYCS CYRIB CZIB DAD1 DAG1 DCAF6 DCN DCPH1 DCTN1 DCTN2 DCUN1D2 DDAH2 DDB1 DDOST DDX1 DDX3Y DDX5 DDX6 DECR1 DENR DERL1 DFFA DHDH DHRS4 DHRS7 DHX9 DLD DMD DNM1L DNM2 DNPEP DPEP1 DPP3 DSG4 DTNA DUS3L DYSF ECH1 ECI1 ECI2 ECPAS EDF1 EEF1A1 EEF1B2 EEF1D EEF1G EEF2 EHD1 EHD2 EHD4 EIF1 EIF3A EIF3C EIF3D EIF3E EIF3F EIF3G EIF3H EIF3L EIF3M ELAVL1 ELOB ELOC EMC1 EMC2 EMC3 ENSA EPDR1 EPM2A ERP44 ERVMER34-1 ESYT1 ETFA ETFB ETHE1 F13A1 FABP1 FABP4 FABP5 FAHD1 FAS FBLN5 FBN1 FBXO40 FDPS FHL1 FHL3 FHOD1 FIS1 FITM1 FKBP3 FLNA FLNB FLNC FMO1 FMOD FN1 FN3K FNTA FRAT2 FSD2 FUS FXN FXR1 FXYD1 G3BP1 G3BP2 GAMT GANAB GCDH GCN1 GCSH GET3 GFM1 GLOD4 GLRX3 GLRX5 GMFB GMPR GNAI2 GNAQ GNAS GPC1 GPD1L GPD2 GPHN GPX1 GPX3 GPX4 GRB2 GRHPR GSK3A GSK3B GSTA3 GSTA4 GSTK1 GSTM1 GSTM2 GSTM5 GSTO1 GSTP1 GSTT1 GSTZ1 GYS1 H1-0 H2AX H2AZ2 HACD1 HADHA HADHB HAGH HARS1 HBS1L HCCS HDDC3 HDGF HDHD2 HDHD5 HHATL HIBCH HINT1 HINT2 HINT3 HK2 HMGB1 HMGCL HMOX2 HNRNPD HNRNPK HNRNPL HNRNPM HNRNPU HOOK3 HSD17B10 HSDL2 HSPA9 HSPB1 HSPB2 HSPB3 HSPB6 HSPB7 HSPB8 HUWE1 IDE IDH3A IGBP1 ILK IMPA1 INMT IPO5 IPO7 ITIH1 ITPA IVD JPH1 JPH2 KERA KIF5B KNG1 KPNB1 KTN1 LACTB LAMA2 LAMA4 LAMB1 LAMB2 LAMC1 LAMP1 LASP1 LDB3 LDHA LDHB LETM1 LMAN1 LMCD1 LMNA LMNB1 LMNB2 LPP LRIG1 LSM7 LUM LY6S LZIC MANF MAP2 MAP4 MAPK1 MAPT MAT2B MATR3 MAVS MBNL1 MBP MCAT MCCC1 MCCC2 MCEE MCTS1 MCU MECR MEMO1 MFAP4 MFAP5 MGLL MGST1 MGST3 MICOS13 MIF MLEC MLF1 MLIP MMGT1 MOB4 MPC1 MPC2 MPI MRC1 MRI1 MSH2 MSRA MSRB3 MT-ATP6 MT-ATP8 MT-CO1 MT-CO2 MT-CO3 MTAP MTARC2 MTCH2 MTDH MTFP1 MTPN MTUS2 MTX1 MTX2 MVP MYADM MYBPH MYG1 MYH1 MYH10 MYH11 MYH3 MYH4 MYH7 MYH8 MYH9 MYL1 MYL3 MYL4 MYL6 MYL6B MYLK MYLK2 MYO1C MYOC MYOM1 MYOM3 MYORG MYOZ1 MYOZ2 MYOZ3 MYPN NAA25 NAMPT NCEH1 NCKAP1 NCLN NDRG2 NEDD4 NEDD8 NEFH NEFL NEFM NEK7 NEK9 NENF NEXN NFS1 NGLY1 NID1 NID2 NIT1 NIT2 NME1 NOL3 NOMO1 NONO NPLOC4 NPM1 NQO2 NRAP NUCB1 NUCKS1 NUTF2 OAT OBSCN OLA1 OPA1 OPLAH OSBP OSTC OTUB1 OXSM OXSR1 P4HB PA2G4 PADI2 PAFAH1B1 PALLD PAM16 PANK4 PARK7 PARVB PCBP1 PCBP2 PCCA PCCB PDCD5 PDCD6 PDIA3 PDIA4 PDIA6 PDK1 PDK2 PDK4 PDP1 PDPR PDXK PEA15 PEBP1 PEF1 PELO PEPD PERM1 PEX19 PFDN2 PFDN5 PGAM1 PGAM2 PGK1 PGM1 PGP PGS1 PHB1 PHB2 PHKG1 PHPT1 PIGS PIN1 PIN4 PLCD4 PLEC PLIN1 PLIN3 PLIN4 PLP2 PLPP7 PMCH PMPCB PON2 PON3 POSTN PPIA PPIB PPIC PPID PPIF PPM1B PPME1 PPP1CA PPP1CB PPP1R12B PPP1R2 PPP2R1A PPP5C PRDX1 PRDX2 PRDX3 PRDX4 PRDX5 PRDX6 PREB PRELP PREP PRG4 PRPF19 PRR33 PRRC1 PSMD1 PSMD2 PSMD3 PSMD4 PSMD6 PSMD7 PSMD8 PSMD9 PSME1 PSME2 PSMF1 PTBP1 PTCD3 PTER PTGES2 PTGR2 PTH2 PTMA PTMS PTPA PURA PURB PYGB PYGM PYURF PZP QDPR RAB10 RAB14 RAB18 RAB1A RAB1B RAB21 RAB2A RAB5B RAB6A RAB7A RAC1 RACK1 RAN RAP1B RBBP7 RBM3 RCN2 REEP5 RGS11 RHOA RIDA ROCK2 ROMO1 RPIA RPL14 RPN1 RPN2 RRAS RRBP1 RSU1 RTCB RTN2 RTN3 RTN4 RTRAF RYR1 S100B SAMM50 SAR1A SAR1B SBK2 SCN1B SCN2A SCN4A SCP2 SCRN2 SCRN3 SDF2 SDHA SDHB SEC13 SELENOT SEPTIN7 SERPINF1 SERPINF2 SET SETD7 SFPQ SFXN3 SGCA SGCB SGCD SGCG SGTA SKP1 SLC25A6 SLC44A2 SLIRP SLMAP SMDT1 SMG7 SMOX SMPX SMTN SMYD1 SMYD2 SND1 SNTA1 SNX2 SPAG1 SPEG SPRY4 SPTBN1 SQOR SRSF1 SRSF2 SSBP1 STAC3 STBD1 STIM1 STIP1 STRAP STRN3 STT3B SUMO2 SUN2 SUOX SURF4 SVIL SYK SYNC SYNPO SYPL1 SYPL2 SZRD1 TACO1 TAF1 TAPT1 TBCA TECR TFAM TGM2 THBS4 THOP1 THRB THRSP TIGAR TIMM13 TIMM44 TIMM50 TIMM9 TIPRL TKT TLN1 TLN2 TMCO1 TMED2 TMED5 TMED9 TMOD1 TMOD2 TMOD4 TMX3 TNNC1 TNNC2 TNNI1 TNNI2 TNNT1 TNNT3 TOM1 TOMM22 TOMM40 TPD52L2 TPM1 TPM3 TPM4 TPP1 TPP2 TPPP TPPP3 TPT1 TRAP1 TRAPPC14 TRDN TRIP10 TSFM TUFM TWF2 TXLNB TXNL1 TXNRD1 TXNRD2 TYRP1 U2AF1 UBA1 UBA3 UBAC1 UBAP2 UBE2B UBE2I UBE2K UBE2M UBE2N UBE3A UBR4 UBXN1 UCHL1 UCHL3 UCP3 UFD1 UFM1 UQCC2 UQCR10 UQCR11 UQCRB UQCRC1 UQCRC2 UQCRH UQCRQ USO1 USP9X VAMP3 VAPA VAPB VAT1 VAT1L VBP1 VDAC1 VDAC2 VDAC3 VMP1 VPS25 VPS29 VPS35 VWA8 WDR1 WFS1 XIRP1 XIRP2 XPO1 YKT6 ZMPSTE24
Column: mmc4.xlsx-B6-WA_vs_B6-CA_GASTRO-ENTRY_NAME_UNIPROT
Caption: Multimedia component 4

Genes (874): AAMDC ABCB7 ABCC9 ABCD2 ABCD3 ABCE1 ABCF2 ACAA1 ACACA ACACB ACAD8 ACAD9 ACADL ACADM ACADS ACAT1 ACE ACLY ACOD1 ACOT2 ACOT9 ACOX1 ACSL1 ACTA1 ACTB ACTC1 ACTG1 ACTN1 ACTN2 ACTN3 ACTN4 ACY1 ACYP1 ACYP2 ADH1A ADH5 ADK ADPRH AGO2 AHCY AHSA1 AHSG AIFM1 AIMP1 AIMP2 ALDH2 ALDOA ALDOB ALG3 ALPK3 ALYREF AMPD1 ANK1 ANK3 ANXA1 ANXA11 ANXA2 ANXA3 ANXA4 ANXA5 ANXA6 ANXA7 AOC3 AP1B1 AP2B1 APEH APMAP APOA1 APOA2 APOA4 APOC3 APOH APOO AQP1 ARF1 ARF5 ARFGEF1 ARL3 ARL6IP5 ARL8B ARMC1 ARPC2 AS3MT ASB13 ASB2 ASPH ASPN ATAD1 ATOX1 ATP5F1E ATP5ME ATP5MG ATP5PD ATP5PF ATP5PO BAG3 BAG6 BANF1 BCAM BCAP29 BCAP31 BCAT2 BDH1 BIN1 BLMH BLVRB BOLA1 BOLA2 BPHL BPNT1 BTAF1 BTF3 BZW2 C1QBP C6orf58 CAB39 CALM3 CALR CALU CAND1 CAND2 CAP1 CAP2 CAPG CAPZB CASQ1 CASQ2 CAV1 CAV3 CBR1 CBR4 CBX3 CCN6 CCT6A CD151 CD34 CD36 CD46 CD81 CDC37 CDC42 CDNF CDS2 CDV3 CENPU CFTR CHCHD4 CILP2 CISD1 CISD2 CKAP4 CLCN1 CLIC1 CLIC5 CLIP1 CLPP CLU CLYBL CMBL CMC1 CMC2 CMYA5 CNBP CNDP2 CNN1 CNPY2 COBL COMT COPA COPB2 COPS4 COPS5 COPS6 COPS7A COPS8 COQ3 COQ5 COQ6 COQ7 COQ8A COQ9 CORO6 COX17 COX5A COX5B COX6C CPT1B CPT2 CRIP1 CRIP2 CRK CRYAB CRYM CSDE1 CSE1L CSN2 CSN3 CSNK2B CSRP1 CSRP3 CUL3 CUL5 CUTA CUTC CYB5A CYCS CYRIB CZIB DAD1 DAG1 DCAF6 DCN DCPH1 DCTN1 DCTN2 DCUN1D2 DDAH2 DDB1 DDOST DDX1 DDX3Y DDX5 DDX6 DECR1 DENR DERL1 DFFA DHDH DHRS4 DHRS7 DHX9 DLD DMD DNM1L DNM2 DNPEP DPEP1 DPP3 DSG4 DTNA DUS3L DYSF ECH1 ECI1 ECI2 ECPAS EDF1 EEF1A1 EEF1B2 EEF1D EEF1G EEF2 EHD1 EHD2 EHD4 EIF1 EIF3A EIF3C EIF3D EIF3E EIF3F EIF3G EIF3L EIF3M ELAVL1 ELOB ELOC EMC1 EMC2 ENSA EPDR1 ERP44 ERVMER34-1 ESYT1 ETFA ETFB ETHE1 F13A1 FABP1 FABP4 FABP5 FAHD1 FAS FBLN5 FBN1 FBXO40 FDPS FHL1 FHL3 FHOD1 FIS1 FITM1 FKBP3 FLNA FLNB FLNC FMO1 FMOD FN1 FN3K FNTA FRAT2 FSD2 FUS FXN FXR1 FXYD1 G3BP1 G3BP2 GAMT GANAB GCDH GCN1 GCSH GET3 GFM1 GLOD4 GLRX3 GLRX5 GMFB GMPR GNAI2 GNAQ GNAS GNMT GPC1 GPD1L GPD2 GPHN GPX1 GPX3 GPX4 GRB2 GRHPR GSK3A GSK3B GSTA3 GSTA4 GSTK1 GSTM1 GSTM2 GSTM5 GSTO1 GSTP1 GSTT1 GSTZ1 GYS1 H1-0 H2AX H2AZ2 HACD1 HADHA HADHB HAGH HARS1 HBS1L HCCS HDDC3 HDGF HDHD2 HDHD5 HEBP1 HHATL HIBCH HINT1 HINT2 HINT3 HK2 HMGB1 HMGCL HMOX2 HNRNPD HNRNPF HNRNPK HNRNPL HNRNPM HNRNPU HOOK3 HSD17B10 HSDL2 HSPA9 HSPB1 HSPB2 HSPB3 HSPB6 HSPB7 HSPB8 HUWE1 IDE IDH3A IGBP1 ILK IMPA1 INMT IPO5 IPO7 IST1 ITIH1 ITPA IVD JPH1 JPH2 KERA KIF5B KNG1 KPNB1 KTN1 LACTB LAMA2 LAMA4 LAMB1 LAMB2 LAMC1 LASP1 LDB3 LDHA LDHB LETM1 LMAN1 LMCD1 LMNA LMNB1 LMNB2 LPP LRIG1 LSM7 LUM LY6S LZIC MANF MAP2 MAP4 MAPK1 MAPT MAT2B MATR3 MAVS MBNL1 MBP MCAT MCCC1 MCCC2 MCEE MCTS1 MCU MECR MEMO1 MFAP4 MFAP5 MGLL MGST1 MGST3 MICOS13 MIF MLEC MLF1 MLIP MMGT1 MOB4 MPC1 MPC2 MPI MRC1 MRI1 MSH2 MSRA MSRB3 MT-ATP6 MT-ATP8 MT-CO1 MT-CO2 MT-CO3 MTAP MTARC2 MTCH2 MTDH MTFP1 MTPN MTUS2 MTX1 MTX2 MVP MYADM MYBPH MYG1 MYH1 MYH10 MYH11 MYH3 MYH4 MYH7 MYH8 MYH9 MYL1 MYL3 MYL4 MYL6 MYL6B MYLK MYLK2 MYO1C MYOC MYOM1 MYOM3 MYORG MYOZ1 MYOZ2 MYOZ3 MYPN NAA25 NAMPT NCEH1 NCKAP1 NCLN NDRG1 NDRG2 NEDD4 NEDD8 NEFH NEFL NEFM NEK7 NEK9 NENF NEXN NFS1 NGLY1 NID1 NID2 NIT1 NIT2 NME1 NOL3 NOMO1 NONO NPLOC4 NPM1 NQO2 NRAP NUCB1 NUCKS1 NUTF2 OAT OBSCN OLA1 OPA1 OPLAH OSBP OSTC OTUB1 OXSM OXSR1 P4HB PA2G4 PADI2 PAFAH1B1 PALLD PAM16 PANK4 PARK7 PARVB PCBP1 PCBP2 PCCA PCCB PDCD5 PDCD6 PDIA3 PDIA4 PDIA6 PDK1 PDK2 PDK4 PDP1 PDPR PDXK PEA15 PEBP1 PEF1 PEPD PERM1 PEX19 PFDN2 PFDN5 PGAM1 PGAM2 PGK1 PGM1 PGP PGS1 PHB1 PHB2 PHKG1 PHPT1 PIGS PIN1 PIN4 PLCD4 PLEC PLIN1 PLIN3 PLIN4 PLP2 PMCH PMPCB PON2 PON3 POSTN PPIA PPIB PPIC PPID PPIF PPM1B PPME1 PPP1CA PPP1CB PPP1R12B PPP1R2 PPP2R1A PPP5C PRDX1 PRDX2 PRDX3 PRDX4 PRDX5 PRDX6 PREB PRELP PREP PRG4 PRPF19 PRR33 PRRC1 PSMD1 PSMD2 PSMD3 PSMD4 PSMD6 PSMD7 PSMD8 PSMD9 PSME1 PSME2 PSMF1 PTBP1 PTCD3 PTER PTGES2 PTGR2 PTH2 PTMA PTPA PURA PURB PYGB PYGM PYURF PZP QDPR RAB10 RAB14 RAB18 RAB1A RAB1B RAB21 RAB2A RAB5B RAB6A RAB7A RAC1 RACK1 RAN RAP1B RBBP7 RBM3 RCN2 REEP5 RGS11 RHOA RIDA ROCK2 ROMO1 RPIA RPL14 RPN1 RPN2 RRAS RRBP1 RSU1 RTCB RTN2 RTN3 RTN4 RTRAF RYR1 S100B SAMM50 SAR1A SAR1B SBK2 SBSN SCN1B SCN2A SCN4A SCP2 SCRN2 SCRN3 SDF2 SDHA SDHB SEC13 SELENOT SEPHS2 SEPTIN7 SERPINF1 SERPINF2 SET SETD7 SFPQ SFXN3 SGCA SGCB SGCD SGCG SGTA SKP1 SLC25A6 SLC44A2 SLIRP SLMAP SMDT1 SMG7 SMOX SMPX SMTN SMYD1 SMYD2 SND1 SNTA1 SNX2 SPAG1 SPEG SPRY4 SPTBN1 SQOR SRSF1 SRSF2 SSBP1 STAC3 STBD1 STIM1 STIP1 STRAP STRN3 STT3B SUMO2 SUN2 SUOX SURF4 SVIL SYK SYNC SYNPO SYPL1 SYPL2 SZRD1 TACO1 TAF1 TAPT1 TBCA TECR TFAM TGM2 THBS4 THOP1 THRB THRSP TIGAR TIMM13 TIMM44 TIMM50 TIMM9 TIPRL TKT TLN1 TLN2 TMCO1 TMED2 TMED5 TMED9 TMOD1 TMOD2 TMOD4 TMX1 TMX3 TNNC1 TNNC2 TNNI1 TNNI2 TNNT1 TNNT3 TOM1 TOMM22 TOMM40 TPD52L2 TPM1 TPM3 TPM4 TPP1 TPP2 TPPP TPPP3 TPT1 TRAP1 TRAPPC14 TRDN TRIP10 TSFM TUFM TWF2 TXLNB TXNL1 TXNRD1 TXNRD2 TYRP1 U2AF1 UBA1 UBA3 UBAC1 UBE2B UBE2I UBE2K UBE2M UBE2N UBE3A UBR4 UBXN1 UCHL1 UCHL3 UCP3 UFD1 UFM1 UQCC2 UQCR10 UQCR11 UQCRB UQCRC1 UQCRC2 UQCRH UQCRQ USO1 USP9X VAMP3 VAPA VAPB VAT1 VAT1L VBP1 VDAC1 VDAC2 VDAC3 VMP1 VPS25 VPS29 VPS35 VWA8 WDR1 WFS1 XIRP1 XIRP2 XPO1 YKT6 ZMPSTE24
Column: mmc4.xlsx-AJ-CA_vs_B6-CA_GASTRO-ENTRY_NAME_UNIPROT
Caption: Multimedia component 4

Genes (890): AAMDC ABCB7 ABCC9 ABCD2 ABCD3 ABCE1 ABCF2 ACAA1 ACACA ACACB ACAD8 ACAD9 ACADL ACADM ACADS ACAT1 ACE ACLY ACOD1 ACOT2 ACOT9 ACOX1 ACSL1 ACSL3 ACTA1 ACTB ACTC1 ACTG1 ACTN1 ACTN2 ACTN3 ACTN4 ACY1 ACYP1 ACYP2 ADH1A ADH5 ADK ADPRH AGO2 AHCY AHSA1 AHSG AIFM1 AIMP1 AIMP2 AKAP1 ALDH2 ALDOA ALDOB ALG3 ALPK3 ALYREF AMPD1 ANK1 ANK3 ANXA1 ANXA11 ANXA2 ANXA3 ANXA4 ANXA5 ANXA6 ANXA7 AOC3 AP1B1 AP2B1 APEH APMAP APOA1 APOA2 APOA4 APOC3 APOH APOO AQP1 ARF1 ARF5 ARFGEF1 ARL3 ARL6IP5 ARL8B ARMC1 ARPC2 AS3MT ASB13 ASB2 ASPH ASPN ATAD1 ATOX1 ATP5F1E ATP5ME ATP5MG ATP5PD ATP5PF ATP5PO BAG3 BAG6 BANF1 BCAM BCAP29 BCAP31 BCAT2 BDH1 BIN1 BLMH BLVRB BOLA1 BOLA2 BPHL BPNT1 BTAF1 BTF3 BZW2 C1QBP C6orf58 CAB39 CALM3 CALR CALU CAND1 CAND2 CAP1 CAP2 CAPG CAPZB CARM1 CASQ1 CASQ2 CAV1 CAV3 CBR1 CBR4 CBX3 CCN6 CCT6A CD151 CD34 CD36 CD46 CD81 CD99 CDC37 CDC42 CDNF CDS2 CDV3 CENPU CFTR CHCHD4 CILP2 CISD1 CISD2 CKAP4 CLCN1 CLIC1 CLIC5 CLIP1 CLPP CLU CLYBL CMBL CMC1 CMC2 CMYA5 CNBP CNDP2 CNN1 CNPY2 COBL COMT COPA COPB2 COPS4 COPS5 COPS6 COPS7A COPS8 COQ3 COQ5 COQ6 COQ7 COQ8A COQ9 CORO6 COX17 COX5A COX5B COX6C CPT1B CPT2 CRIP1 CRIP2 CRK CRYAB CRYM CSDE1 CSE1L CSN2 CSN3 CSNK2B CSRP1 CSRP3 CUL3 CUL5 CUTA CUTC CYB5A CYB5B CYCS CYRIB CZIB DAD1 DAG1 DCAF6 DCN DCPH1 DCTN1 DCTN2 DCUN1D2 DDAH2 DDB1 DDOST DDX1 DDX3Y DDX5 DDX6 DECR1 DENR DERL1 DFFA DHDH DHRS4 DHRS7 DHX9 DLD DMD DNM1L DNM2 DNPEP DPEP1 DPP3 DSG4 DTNA DUS3L DYSF ECH1 ECI1 ECI2 ECPAS EDF1 EEF1A1 EEF1B2 EEF1D EEF1G EEF2 EHD1 EHD2 EHD4 EIF1 EIF3A EIF3C EIF3D EIF3E EIF3F EIF3G EIF3H EIF3L EIF3M ELAVL1 ELOB ELOC EMC1 EMC2 EMC3 ENSA EPDR1 EPM2A ERP44 ERVMER34-1 ESYT1 ETFA ETFB ETHE1 F13A1 FABP1 FABP4 FABP5 FAHD1 FAS FBLN5 FBN1 FBXO40 FDPS FHL1 FHL3 FHOD1 FIS1 FITM1 FKBP3 FLNA FLNB FLNC FMO1 FMOD FN1 FN3K FNTA FRAT2 FSD2 FUS FXN FXR1 FXYD1 G3BP1 G3BP2 GAMT GANAB GCDH GCN1 GCSH GET3 GFM1 GLOD4 GLRX3 GLRX5 GMFB GMPR GNAI2 GNAQ GNAS GNMT GPC1 GPD1L GPD2 GPHN GPX1 GPX3 GPX4 GRB2 GRHPR GSK3A GSK3B GSTA3 GSTA4 GSTK1 GSTM1 GSTM2 GSTM5 GSTO1 GSTP1 GSTT1 GSTZ1 GYS1 H1-0 H2AX H2AZ2 HACD1 HADHA HADHB HAGH HARS1 HBS1L HCCS HDDC3 HDGF HDHD2 HDHD5 HEBP1 HHATL HIBCH HINT1 HINT2 HINT3 HK2 HMGB1 HMGCL HMOX2 HNRNPD HNRNPF HNRNPK HNRNPL HNRNPM HNRNPU HOOK3 HSD17B10 HSDL2 HSPA9 HSPB1 HSPB2 HSPB3 HSPB6 HSPB7 HSPB8 HUWE1 IDE IDH3A IGBP1 ILK IMPA1 INMT IPO5 IPO7 IST1 ITIH1 ITPA IVD JPH1 JPH2 KERA KHK KIF5B KNG1 KPNB1 KTN1 LACTB LAMA2 LAMA4 LAMB1 LAMB2 LAMC1 LAMP1 LASP1 LDB3 LDHA LDHB LETM1 LMAN1 LMCD1 LMNA LMNB1 LMNB2 LPP LRIG1 LSM7 LUM LY6S LZIC MANF MAP2 MAP4 MAPK1 MAPT MAT2B MATR3 MAVS MBNL1 MBP MCAT MCCC1 MCCC2 MCEE MCTS1 MCU MECR MEMO1 MFAP4 MFAP5 MGLL MGST1 MGST3 MICOS13 MIF MLEC MLF1 MLIP MMGT1 MOB4 MPC1 MPC2 MPI MRC1 MRI1 MSH2 MSRA MSRB3 MT-ATP6 MT-ATP8 MT-CO1 MT-CO2 MT-CO3 MTAP MTARC2 MTCH2 MTDH MTFP1 MTPN MTUS2 MTX1 MTX2 MVP MYADM MYBPH MYG1 MYH1 MYH10 MYH11 MYH3 MYH4 MYH7 MYH8 MYH9 MYL1 MYL3 MYL4 MYL6 MYL6B MYLK MYLK2 MYO1C MYOC MYOM1 MYOM3 MYORG MYOZ1 MYOZ2 MYOZ3 MYPN NAA25 NAMPT NCEH1 NCKAP1 NCLN NDRG1 NDRG2 NEDD4 NEDD8 NEFH NEFL NEFM NEK7 NEK9 NENF NEXN NFS1 NGLY1 NID1 NID2 NIT1 NIT2 NME1 NOL3 NOMO1 NONO NPLOC4 NPM1 NQO2 NRAP NUCB1 NUCKS1 NUTF2 OAT OBSCN OLA1 OPA1 OPLAH OSBP OSTC OTUB1 OXSM OXSR1 P4HB PA2G4 PABPC1 PADI2 PAFAH1B1 PALLD PAM16 PANK4 PARK7 PARVB PCBP1 PCBP2 PCCA PCCB PDCD5 PDCD6 PDIA3 PDIA4 PDIA6 PDK1 PDK2 PDK4 PDP1 PDPR PDXK PEA15 PEBP1 PEF1 PELO PEPD PERM1 PEX19 PFDN2 PFDN5 PGAM1 PGAM2 PGK1 PGM1 PGP PGS1 PHB1 PHB2 PHKG1 PHPT1 PIGS PIN1 PIN4 PLCD4 PLEC PLIN1 PLIN3 PLIN4 PLP2 PLPP7 PMCH PMPCB PON2 PON3 POSTN PPIA PPIB PPIC PPID PPIF PPM1B PPME1 PPP1CA PPP1CB PPP1R12B PPP1R2 PPP2R1A PPP5C PRDX1 PRDX2 PRDX3 PRDX4 PRDX5 PRDX6 PREB PRELP PREP PRG4 PRPF19 PRR33 PRRC1 PSMD1 PSMD2 PSMD3 PSMD4 PSMD6 PSMD7 PSMD8 PSMD9 PSME1 PSME2 PSMF1 PTBP1 PTCD3 PTER PTGES2 PTGR2 PTH2 PTMA PTMS PTPA PURA PURB PYGB PYGM PYURF PZP QDPR RAB10 RAB14 RAB18 RAB1A RAB1B RAB21 RAB2A RAB5B RAB6A RAB7A RAC1 RACK1 RAN RAP1B RBBP7 RBM3 RCN2 REEP5 RGS11 RHOA RIDA ROCK2 ROMO1 RPIA RPL14 RPN1 RPN2 RRAS RRBP1 RSU1 RTCB RTN2 RTN3 RTN4 RTRAF RYR1 S100B SAMM50 SAR1A SAR1B SBK2 SBSN SCN1B SCN2A SCN4A SCP2 SCRN2 SCRN3 SDF2 SDHA SDHB SEC13 SELENOT SEPHS2 SEPTIN7 SERPINF1 SERPINF2 SET SETD7 SFPQ SFXN3 SGCA SGCB SGCD SGCG SGTA SKP1 SLC25A6 SLC44A2 SLIRP SLMAP SMDT1 SMG7 SMOX SMPX SMTN SMYD1 SMYD2 SND1 SNTA1 SNX2 SPAG1 SPEG SPRY4 SPTBN1 SQOR SRSF1 SRSF2 SSBP1 STAC3 STBD1 STIM1 STIP1 STRAP STRN3 STT3B SUMO2 SUN2 SUOX SURF4 SVIL SYK SYNC SYNPO SYPL1 SYPL2 SZRD1 TACO1 TAF1 TAPT1 TBCA TECR TFAM TGM2 THBS4 THOP1 THRB THRSP TIGAR TIMM13 TIMM44 TIMM50 TIMM9 TIPRL TKT TLN1 TLN2 TMCO1 TMED2 TMED5 TMED9 TMOD1 TMOD2 TMOD4 TMX1 TMX3 TNNC1 TNNC2 TNNI1 TNNI2 TNNT1 TNNT3 TOM1 TOMM22 TOMM40 TPD52L2 TPM1 TPM3 TPM4 TPP1 TPP2 TPPP TPPP3 TPT1 TRAP1 TRAPPC14 TRDN TRIP10 TSFM TUFM TWF2 TXLNB TXNL1 TXNRD1 TXNRD2 TYRP1 U2AF1 UBA1 UBA3 UBAC1 UBAP2 UBE2B UBE2I UBE2K UBE2M UBE2N UBE3A UBR4 UBXN1 UCHL1 UCHL3 UCP3 UFD1 UFM1 UQCC2 UQCR10 UQCR11 UQCRB UQCRC1 UQCRC2 UQCRH UQCRQ USO1 USP9X VAMP3 VAPA VAPB VAT1 VAT1L VBP1 VDAC1 VDAC2 VDAC3 VMP1 VPS25 VPS29 VPS35 VWA8 WDR1 WFS1 WIPI1 XIRP1 XIRP2 XPO1 YKT6 ZMPSTE24
Column: mmc3.xlsx-GASTRO_proteomics-Unnamed_5
Caption: Multimedia component 3

Paper: PMC9922683
